Paper: PMC7754416
Gene lists read by software from the paper's tables and supplementary files (Rummagene). Names were converted to human gene symbols, whatever the organism studied; row order is not kept.

Column: AOS-98-e1034-s006.xlsx-Table_S6-Table_S6_Primers_used_to_validate_causative_variants_pathogenic_and_likely_pathogenic_variants_considered_responsible_for_the_ophthalmologic_phenotype
Caption: multiple PCR reactions were performed. Primers used in validation PCRs are described in Table **S6**  Table S6. Primers used to validate causative variants (pathogenic and likely pathogenic variants considered responsible for the ophthalmologic phenotype)  Click here for additional data file
Genes (22): PRPH2, PRPS1, BBS1, CEP290, CHM, ARL6, DHDDS, CNGB1, IFT140, BBS4, OPA1, FAM161A, IMPDH1, PROM1, ABCA4, MYO7A, OAT, EYS, CERKL, MCOLN1, USH2A, RHO

Column: AOS-98-e1034-s012.xlsx-Table_S12-Table_S12_Variants_of_uncertain_significance_identified_in_this_study
Caption: uncertain significance (VUS) that appeared a total of 412 instances considering all patients (Table **S12**)  Table S12. Variants of uncertain significance identified in this study  Click here for additional data file
Genes (160): CP, WHRN, PDE6C, PEX5, IDUA, RGR, PPT1, CPLANE1, NEUROD1, GRM6, RTN4IP1, NOD2, RLBP1, ACO2, PCDH15, ADGRV1, IDS, KCTD7, IMPG1, MKS1, USH2A, TTR, IQCB1, NRL, CFAP410, CEP164, CNGA3, PDE6B, ABCA4, PRPF31, SLC7A14, KIZ, COL9A1, CNGB1, INVS, ADAMTS18, KCNJ13, COL18A1, COL11A1, CRB1, WFS1, OPA1, CSPP1, GUCY2D, GALC, ABCC6, ARL6, IFT172, MTTP, FAM161A, CDHR1, PROM1, PEX12, COL4A3, GRK1, IMPG2, PRCD, PCARE, LRIT3, MT-ND1, FGFR1, CDH23, PHYH, TPP1, RPGRIP1, SLC24A1, VPS13B, ZNF513, WDR19, AHI1, AIPL1, SNRNP200, PNPLA6, MFN2, PEX2, TREX1, EYS, FLVCR1, RDH11, NPHP1, RPGRIP1L, NEK2, TMEM67, CNGA1, USH1C, ZNF408, RBP3, GDF6, GUCA1B, EFEMP1, SPG7, CABP4, MAK, TTC8, TUBGCP6, ALMS1, TULP1, COL9A3, TMEM216, GUCA1A, LCA5, CTC1, MYO7A, RIMS1, USH1G, CDH3, ZNF423, SEMA4A, ADAM9, TEAD1, PITPNM3, COL4A4, RP1L1, NPHP4, IFT140, ROM1, INPP5E, LRP5, GRN, RPGR, FZD4, TRPM1, MFSD8, IMPDH1, MT-ATP6, ABHD12, GPR179, GRID2, RPE65, SPG11, HESX1, PEX7, CACNA2D4, WDPCP, BEST1, SAG, COL4A6, SLC19A2, PEX13, NXNL1, TTC21B, PEX1, SDCCAG8, MERTK, CYP4V2, BBS4, CA4, DRAM2, MFRP, GALNS, GGCX, RGS9, TTLL5, CEP290, CC2D2A, P3H2, KCNV2, GNAT1, SRD5A3, JAG1

Column: AOS-98-e1034-s007.xlsx-Table_S7-Table_S7_Coverages_and_callabilities_for_every_tier_1_and_tier_2_gene_on_v4_samples_n_6
Caption: and tier 2 gene on samples analysed with OFTALMOgenics™ v4 is shown in Table **S7**  Table S7. Coverages¥ and callabilities# for every tier 1 and tier 2 gene on v4 samples (n = 6)  Click here for additional data file
Genes (358): GUCY2D, ESPN, ARL2BP, MFRP, TTC8, OPA3, COL4A4, TMEM138, CISD2, C5AR2, OFD1, IFT80, BBS4, CDH23, PDE6C, RP1L1, EXOSC2, BBS12, NDUFS2, TSPAN12, NYX, OPA1, SLC52A2, COL4A3, ADAMTS18, NR2E3, RPGRIP1, IFT81, SIX6, MCOLN1, SLC24A1, ALMS1, AIPL1, BRAT1, ATP1A3, TPP1, TREX1, NEUROD1, DHX38, TUBGCP4, FLVCR1, IDH3B, PANK2, PROM1, ARL6, P3H2, VCAN, SDHA, TTLL5, DYNC2I2, CRX, CTC1, SON, EPRS1, WDPCP, ADIPOR1, ATAD3A, CLN6, EYS, EFEMP1, ARL3, HESX1, CNNM4, CEP41, TMEM126A, MERTK, TULP1, SDCCAG8, CNGA1, GDF6, ARHGEF18, PPT1, SLC25A46, CP, CLN3, NEK2, REEP6, PAX2, SLC25A1, PEX6, GALNS, ADAM9, DNAJC17, HMX1, WHRN, OTX2, PNPLA6, CEP78, PCARE, CFAP418, TUBGCP6, DYNC2I1, CACNA2D4, CHM, COL4A6, BBS5, UNC119, IFT172, GNAT1, IDUA, INPP5E, TEAD1, KIF11, AGBL5, ZNF423, NRL, BEST1, CDK10, TRIM32, LRIT3, CEP250, EMC1, LAMA5, GNB3, CASK, CNGB3, PRPF4, COL9A1, LZTFL1, RBP3, AHI1, PRPH2, CAPN5, IFT43, PCYT1A, NPHP3, RAB11B, NR2F1, PSIP1, PRPF8, CDHR1, TUBA8, BBS1, INVS, TIMM8A, CTNNA1, TUBB4B, BBS9, ARMC9, FSCN2, MECR, TTPA, RLBP1, KIAA0586, FKRP, NDUFA13, RIMS1, MKKS, C1QTNF5, TRPM1, RCBTB1, PRPF31, PAX6, CDH3, PDZD7, WFS1, PITPNM3, MTTP, RTN4IP1, PDE6H, PEX10, GNPTG, NPHP4, SCAPER, MAG, DHDDS, NMNAT1, SEMA4A, POMGNT1, CDH16, COL11A1, SLC38A8, CNGB1, MFN2, PEX7, PEX26, MT-ND4, ABHD12, ADAMTSL1, USH1G, CLN5, AHR, PRDM13, GRM6, IFT88, PEX2, PEX5, ACO2, CFH, ABCC6, RDH11, TOPORS, MT-ND6, CIB2, RAB28, HGSNAT, FAM161A, HARS1, MTRFR, MFF, ROM1, B3GALNT2, CNGA3, LCA5, ZNF513, NPHP1, LRAT, PHYH, JAG1, CRB1, KIZ, GNAT2, CLN8, PEX3, PEX13, RPGRIP1L, ITM2B, PCDH15, SAG, MFSD8, CEP164, RP2, CACNA1F, DNAJC5, TMEM237, PDE6A, KIAA1549, ABCD1, SPG7, TMEM216, GALC, KCNV2, AP3B2, PEX12, CERKL, IFT140, GRID2, GRK1, DTHD1, RP1, DRAM2, MT-ATP6, HIKESHI, LRP5, CLRN1, ATP13A2, IFT74, IMPG2, SPATA7, CWC27, RGS9BP, COL9A2, COL18A1, NFIX, RD3, POGZ, TCTN2, RHO, ABCA4, CC2D2A, ADGRV1, RP9, ATF6, SNRNP200, KCTD7, NDP, KLHL7, GRN, TBCE, FZD4, PDE6G, FIBP, IDS, PEX1, KCNJ13, CABP4, BBS10, SLC19A2, RPE65, PRPS1, IMPDH1, SRD5A3, FGF8, ATOH7, GUCA1B, MAPKAPK3, ATP8A2, PGK1, ELOVL4, MYO7A, SLC7A14, BBIP1, GGCX, VPS13B, NOD2, TMEM231, PIK3R4, COL2A1, RS1, AFG3L2, MT-ND1, BBS7, ACBD5, FGFR1, NXNL1, TTC21B, CA4, IMPG1, TMEM67, CSPP1, RGR, TINF2, BBS2, MAK, RGS9, CFAP410, CTNNB1, RDH5, CEP290, PDE6B, USH2A, MKS1, PNPT1, ZNF408, POC1B, ECHS1, LAMA1, RAX2, ARSG, COL4A5, SPG11, CYP4V2, WDR19, RBP4, TIMP3, FDXR, OAT, GPR179, FDX2, PRPF6, PRPF3, GUCA1A, RPGR, CPLANE1, RDH12, HK1, MRPS34, IQCB1, AQP4, COL9A3, GJA1, USH1C, TTR, MVK, PRCD, GNS, PLK4, SPP2
